Paper: PMC4407855
Source: Rummagene, which extracts columns of genes from supplementary tables. Genes are given as human symbols even where the study used another organism, and not in the table's order.

Column: db140645.nxml--Genes
Caption: explants to 10 µmol/L amylin for 5 days increased IL-6 mRNA expression by 320% (**Table 1**)  Amylin-induced changes in VMH explant, neuron, astrocyte, hypothalamic, and cerebral cortex microglia gene expressionControlIL-6IL1-βIL-10TNF-αLIFCNTFgp130CTR1aCTR1bRAMP1RAMP2RAMP3Lepr-bSOCS3
Genes (8): CNTF, IL10, IL6, LIF, RAMP1, RAMP2, RAMP3, SOCS3
